Paper: PMC7654897
Source: Rummagene, which extracts columns of genes from supplementary tables. Genes are given as human symbols even where the study used another organism, and not in the table's order.

Column: media-3.xlsx-ST5_FUMA_candidate_SNPs-Unnamed_13
Caption: used for the assessment of menopausal status are described in the Supplemental Methods and **Supplemental Table 1**
Genes (5): AMH, CDCA7, LINGO3, MCM8, SPPL2B

Column: media-3.xlsx-ST6_FUMA_mapped_genes-Unnamed_8
Caption: used for the assessment of menopausal status are described in the Supplemental Methods and **Supplemental Table 1**
Genes (12): ABHD17A, AMH, CHGB, CRLS1, FNDC3A, GPCPD1, JSRP1, LSM7, MCM8, PEAK3, SF3A2, SPPL2B

Column: media-3.xlsx-ST7_DEPICT_input_loci-Unnamed_5
Caption: used for the assessment of menopausal status are described in the Supplemental Methods and **Supplemental Table 1**
Genes (15): AMH, API5, APOLD1, BMP4, CCDC97, CDC5L, CDCA7, EIF4EBP1, ENGASE, GAB2, HDAC9, LMNB2, MCM8, PNO1, PPP2R2B

Column: media-3.xlsx-ST7_DEPICT_input_loci-Unnamed_6
Caption: used for the assessment of menopausal status are described in the Supplemental Methods and **Supplemental Table 1**
Genes (10): AMH, BMP4, EIF4EBP1, GNG7, HDAC9, LMNB2, MCM8, PPP2R2B, RBFOX3, ZNF385B

Column: media-3.xlsx-ST10_DEPICT_prioritized_genes-Unnamed_4; media-3.xlsx-ST10_DEPICT_prioritized_genes-Unnamed_5
Caption: used for the assessment of menopausal status are described in the Supplemental Methods and **Supplemental Table 1**
Genes (22): AMH, API5, APOLD1, AXL, BMP4, CCDC97, CDC5L, CDCA7, CDKN1B, EIF4EBP1, GAB2, GNG7, HDAC9, HNRNPUL1, LMNB2, MCM8, PNO1, PPP2R2B, PPP3R1, RBFOX3, USP35, ZNF385B
